Paper: PMC3427284
Source: Rummagene, which extracts columns of genes from supplementary tables. Genes are given as human symbols even where the study used another organism, and not in the table's order.

Column: epi-7-883.nxml--Gene_Symbol
Caption: one site differentially methylated by vitamin B12 intake in HPV(+) individuals are shown in **Table 4**  Table 4. CpG sites with tumor DNA methylation values significantly different between highest (4th quartile) and lowest (1st quartile) of vitamin B12 and vitamin A intake, stratified by HPV statusHPV Positive Cases - Methylation by Vitamin B12 IntakeRARBHPV Negative Cases - Methylation by Vitamin B12 IntakeC4BGMLPTHR1MLF1THPOCHGAXISTLCN2SRCSFNHPV Negative Cases - Methylation by Vitamin A IntakePTHLHLMO2SIN3BTNFSF8HGFHOXA11
Genes (16): C4B, LMO2, PTH1R, HGF, GML, SRC, SFN, LCN2, SIN3B, PTHLH, CHGA, HOXA11, RARB, THPO, TNFSF8, MLF1
